Paper: PMC5748106
Source: Rummagene, which extracts columns of genes from supplementary tables. Genes are given as human symbols even where the study used another organism, and not in the table's order.

Column: SCI2017-9216502.nxml--Gene
Genes (9): FAP, CXCL1, IGFBP3, IL6, VEGFA, CSPG4, CCL17, CCL5, PDGFRB
